Paper: PMC8108525
Source: Rummagene, which extracts columns of genes from supplementary tables. Genes are given as human symbols even where the study used another organism, and not in the table's order.

Column: mbc-32-956.nxml--HGNC_symbol
Caption: was tested individually in the screening assay (Sigoillot and King, 2011; Z-prime = 0.61; **Table 1**)  High-confidence screen hits validated by oligonucleotide deconvolutionABCE1ATAD5CCN4CDCA8CIAO2BDYNC1H1ENY2FAM98AH1-10INCENPINKA1KTN1LUC7LMDN1RACGAP1RFC1STK24TPX2WRAP53XRCC5
Genes (20): ABCE1, ATAD5, CCN4, CDCA8, CIAO2B, DYNC1H1, ENY2, H1-10, INCENP, INKA1, KTN1, LUC7L, MDN1, RACGAP1, RFC1, STK24, TPX2, TSLIG3A, WRAP53, XRCC5
